Paper: PMC7479066
Source: Rummagene, which extracts columns of genes from supplementary tables. Genes are given as human symbols even where the study used another organism, and not in the table's order.

Column: mv-v26-588.nxml--Gene
Caption: response by ERG in patients with PPVs in the six genes are summarized in **Table 1**  The available clinical manifestations in patients with PPVs in the six genesCNGA3CNGB3GNAT2PDE6CATF6PDE6H
Genes (6): CNGB3, ATF6, CNGA3, PDE6C, PDE6H, GNAT2
